Paper: PMC12661735
Gene lists read by software from the paper's tables and supplementary files (Rummagene). Names were converted to human gene symbols, whatever the organism studied; row order is not kept.

Column: 40164_2025_721_MOESM1_ESM.docx-0-Name
Genes (20): PNPLA2, ACADL, DHCR24, THOC3, HADHA, PPM1G, ACAA2, MPRIP, ACSL1, CD36, CPT1A, NAT10, ECHS1, CPT2, FABP5, CBX4, GAPDH, FABP1, LIPE, SLC27A4
